Paper: PMC8489077
Source: Rummagene, which extracts columns of genes from supplementary tables. Genes are given as human symbols even where the study used another organism, and not in the table's order.

Column: 12974_2021_2247_MOESM2_ESM.docx-0-Unnamed_0
Caption: were found between chemokines and age except for CXCL9 (rho = 0.55, p = 0.0**1**)  Additional file 2: Supplementary Table 1. Spearman correlation coefficients and p-values comparing chemokines with age at CSF collection within the control group. Supplementary Table 2. Mean (standard deviation) normalized protein expression values for the chemokines in controls and each of PPA groups in CSF. Mean differences between the PPA groups and controls along with 95% confidence intervals and p values (significant in bold) are shown underneath. N/A = not assessed >80% values were below the lower limit of detection. Supplementary Table 3. Mean (standard deviation) normalized protein expression values for the chemokines in controls and each of PPA groups in plasma. Mean differences between the PPA groups and controls along with 95% confidence intervals and p values (significant in bold) are shown underneath. N/A = not assessed >80% values were below the lower limit of detection
Genes (16): CCL19, CCL2, CCL23, CCL25, CCL28, CCL3, CCL4, CCL8, CX3CL1, CXCL1, CXCL10, CXCL11, CXCL5, CXCL6, CXCL8, CXCL9

Column: 12974_2021_2247_MOESM2_ESM.docx-1-Unnamed_0; 12974_2021_2247_MOESM2_ESM.docx-2-Unnamed_0
Genes (20): CCL11, CCL13, CCL19, CCL2, CCL20, CCL23, CCL25, CCL28, CCL3, CCL4, CCL7, CCL8, CX3CL1, CXCL1, CXCL10, CXCL11, CXCL5, CXCL6, CXCL8, CXCL9
